Paper: PMC6986093
Gene lists read by software from the paper's tables and supplementary files (Rummagene). Names were converted to human gene symbols, whatever the organism studied; row order is not kept.

Column: 12859_2020_3366_MOESM3_ESM.xlsx-GenesCommonToAllSigs-ADA
Caption: than 1 across all the signatures. These genes are provided in supplement [Additional file **3**]  Additional file 3 Common Signature Genes and Enrichment Results Description: These are the PANTHER GO analysis results for the set of genes found to be in common among all data-derived signatures
Genes (997): ZC3H12A, IFNG, ARHGAP18, ARHGAP4, DRAM2, ZNF593, CD274, SDC4, EBI3, OXNAD1, SPANXA2, RASSF2, ORC5, PIK3AP1, RASGRP1, SLC22A4, CYFIP2, CKAP2L, CALCRL, TAGAP, RFX7, MTHFD1L, CCL4, XCL1, ARHGEF18, LMO2, BBS2, EMP3, GBP4, HASPIN, PSAT1, PRMT1, NCAPG2, KLF10, SQLE, SLC25A33, NXPE3, TXNDC16, DUSP5, CMSS1, KDM4A, KLHL24, PBXIP1, POTEE, EGR3, PMEPA1, PMAIP1, CDCA7L, SYTL2, H3C4, ZNF395, TAS2R4, BTG2, SLC39A14, FCHO2, MYO1F, ADGRG3, COPRS, NR4A2, AHCY, SCD, CXCL8, TMEM52B, PARP12, ASF1B, MARCKS, KLHDC2, SESN3, HERC5, SAMD9L, CES1, TRIB1, EIF6, TGIF1, FADS1, KIAA0513, SERPINB9, SLC1A5, TREM1, DUSP3, EIF3CL, EGR1, TIMM8A, RCL1, OR5B21, HMOX1, GSE1, GAGE12D, MAMLD1, AOAH, RIPK2, AHR, RUMY1, SLC35F2, NUSAP1, AAR2, ST3GAL5, RAB31, ADORA2A, CDK5R1, CD72, AUNIP, ITGB5, CTSL, STAT4, GLMP, HAUS7, PNPO, CD200, BTBD8, HHEX, FNTB, PTPN6, GABARAPL1, CT45A6, AGO3, FAM117B, KNSTRN, G0S2, RNF166, CCND2, HSPA5, MCOLN2, IL4I1, SWAP70, SMAD3, CYP51A1, GFOD1, FUOM, RRS1, ZNF728, PARP8, CHST12, ADD3, ZDHHC14, MSS51, CEACAM1, NFKBIA, IL18, FAM177B, APOBEC3H, EPOP, B4GALT5, GNA15, BCAT1, AKR1C3, CCL20, CXCL9, DUSP14, GPR18, RGS1, BEND3, HLA-DQA1, STAT1, BHLHE40, STING1, TUBB, DDX60L, KPNA2, CD109, MAT2A, NR1D2, SCO2, DCAF12, FAM89A, DENND4C, IL1B, SIPA1L2, SPP1, RRM2, CREM, MAPKAPK3, CA2, EIF2AK2, INHBA, KDM2B, IFI30, HLA-DQB1, GAGE12F, VEGFA, FIG4, CDCA8, ERI2, CXCL10, ATP1B1, SMCO4, CCPG1, TM6SF1, STX11, TMCC3, TOB1, TIMP2, TBXAS1, CD226, PLOD1, CSF1, RRM1, ATP10D, NTMT1, CAT, INPP1, MND1, NBPF10, CYRIA, SAT1, CXCL13, FES, PUM3, TMEM97, GNPDA1, CFAP44, ZWINT, DTD2, PLSCR1, NLRP7, DPEP2, KLF2, TOP2A, IFITM1, EMC9, SMAD7, FBXO32, STAP1, GLA, MTSS1, SGK1, PLA2G4B, SEMA4A, RCSD1, QPCT, WARS1, H3C15, SPHK1, UBE2S, IL7R, NR4A3, TNIP3, NAT10, STOM, YPEL2, NRGN, ANXA2, LRP1, TUBB2A, PPP1R3E, ZMAT1, CD24, SLFN14, RNF144B, TPP1, SLFN5, SZRD1, ATG101, CENPM, PARP9, FASLG, H2AC8, BACC1, PPT1, NAA38, COXFA4L3, FAM78A, UPP1, DAZ3, FCN1, OSM, C21orf91, PLAAT4, OR56B1, IRAK2, APPL2, MFSD2A, JAK2, C10orf105, TM7SF3, ALCAM, PHLDA1, IRS2, SPDL1, TNFSF14, MIF, GNGT2, DCTPP1, POLD2, SLC52A1, SLC27A3, DTL, NRP1, DENND5A, IL1R1, ZNF181, LTB, SLC38A5, TTF2, TSC22D1, DUSP6, TGS1, RRP15, GAGE12H, EFHC1, MS4A14, SAMSN1, RGSL1, APOBEC3C, LDLRAP1, GIMAP7, COA6, SNX9, CST7, GPR84, NFKB1, OR4F21, PRAMEF15, LOC391322, SLC35G1, PYHIN1, TASL, KLF4, RNF19B, JARID2, IL6, PRKACB, ZBTB20, MCM6, TNFRSF9, B3GNT5, TSPAN33, TRIP10, RUMY4, FRMD4B, RGS2, LGALS1, ARHGEF3, CCR7, TICRR, NCAPD2, ADAP1, SLC23A2, CASP1, KCTD12, SLAMF1, HPF1, COQ2, CXCL3, RAD51B, ARHGAP9, RNASET2, MGAT4A, MT2A, SLAMF6, IL12RB2, DGAT2, UAP1L1, BST2, CT47A7, IFI44, RHOB, MAML2, GPR137B, LY75, C1orf21, QDPR, TBC1D19, SELL, PTPRE, SMIM8, ZFP3, HBEGF, CD52, EFCAB12, NFKBIZ, BTN3A1, NINJ1, PLEK, AMER1, FABP5, RILPL2, ZC3H11B, AHRR, SLC43A3, USP12, RASAL1, TDRP, GLRX3, GLIPR1, ITM2A, TPX2, TSC22D3, GBP5, GCH1, FCAR, RNF125, ZSCAN26, NAIP, HNRNPC, UBALD1, ZFP36L2, C1QTNF12, CENPV, GGCT, IL21R, TUBA1C, FSD1L, CD300A, PRNP, KDM2A, DAB2, KDM5D, CPQ, LGMN, CD27, OPTN, FOS, CCRL2, HK2, RHOC, SLC31A1, RUMY2, RAMP1, KDM3A, COA3, GDPD1, FAM111A, RPIA, DHRS3, SDF2L1, CD1C, SLC7A5, DCANP1, RASGEF1B, GPD2, ELAPOR2, IFIH1, IRF1, TTC39C, NAMPT, DDX60, GATA3, BNIP3, CLIC4, ADHFE1, NCS1, HID1, IRAG2, PLAUR, LOC647264, CHN2, SLC25A53, MAP3K8, C3AR1, PGAM4, ANXA4, SOCS3, FCGR3B, TNFAIP3, BTN3A2, THBS1, CHSY1, IL15RA, IL2RA, CTSO, DCAF13, ADGRG5, GOLGA8B, NFKB2, PALLD, ARHGAP45, NR4A1, PFAS, DDIT4, APOBEC3G, PRDM1, HBA2, MEGF9, UCK2, URB2, GADD45B, AVEN, MAP3K5, RNASE4, H3C11, PROSER2, STK17A, TUBB4B, APOBEC3A, SOCS2, FILIP1L, GEM, IFIT1, CXCL2, CXCL1, MXI1, PCYOX1, PPIF, NME1-NME2, CCL1, SPRED2, PECAM1, SLC9B2, TONSL, RGS16, MELK, CAMSAP2, LILRB2, TAS2R30, ASNS, GIMAP2, SERPINB2, CCL22, IDH1, INSIG1, ICOSLG, TRANK1, AKR1C1, TICAM2, CELF2, SOCS1, IRF8, ADRB2, TXN, SIGLEC7, PDCD4, ADA2, PTGER4, IFI44L, PDE3B, MAFF, ZBED8, MX1, UBE2T, ZNF763, LAPTM4B, YRDC, SKIL, ID2, NABP1, CCL2, ALOX5AP, ZNF831, S100A8, WIPI1, UGT2B11, MXD1, OR4F29, TNF, YPEL3, TGFBR3, PIR, SLC46A3, KIF15, CARD16, KLRF1, IL32, CLN6, FAM43A, NOP16, IDH2, SLC2A3, NUTM1, IFITM3, RTP4, BIRC3, CMPK2, IFNGR1, TXK, PSMD1, ZDHHC9, SCARB1, KCNA3, ME1, POLD4, CALHM2, GAR1, METTL1, CCR1, KYNU, ZNF860, GPR180, TNFSF8, ETS2, OR2L8, GIMAP6, GIMAP4, BNIP3L, CITED2, DOCK4, FOXD4L4, EDARADD, LY86, MICU1, CD86, PPP1R15A, MDFIC, BATF, MMD, TPI1, CD82, LY9, PDE4B, TNFRSF1B, YBX3, SRXN1, LTA, S100A4, CD84, IGSF6, PBDC1, LGALS9, SRSF1, SENP7, PCED1B, NIBAN3, PUS7, DUSP2, TLR2, CCR5, GABPB1, FGL2, ZFP36, C12orf71, MAP3K7CL, BATF3, HSPA6, FAM117A, DDIAS, ATM, DUSP4, CAMK1, CATSPERD, VCL, FSCN1, TXNIP, FCMR, CASP3, ABHD17C, NUAK2, JUNB, CCL4L2, PPA1, GAGE2A, POLE2, PTGS2, LAMTOR2, HPDL, TVP23A, CDK19, MATK, GAGE12C, GNG2, RCBTB2, HLA-DRB3, CTSC, GMNN, RIGI, TFRC, PRR20D, HSPA1B, KDM6B, CHAC2, TNFSF4, H2AX, CDCA2, RASGRP2, DPYSL2, GALM, CD58, SATB1, VDR, CYTIP, NEMP1, NPL, SYT11, MT1X, SLC3A2, CXCL16, AP1S3, HSD17B11, FAM111B, MS4A4A, EPSTI1, LAG3, GPATCH4, FCER2, CT47A6, AGO4, BTG3, RBBP8, CCL3L1, HNRNPLL, UGT1A7, BCL2A1, CYSLTR1, SLC16A6, TMEM217, EEPD1, DNPH1, EPHA4, GOT1, CDKN1A, CD44, SLCO4A1, MTFR2, IFIT2, ODC1, GPRIN3, TRIP13, GZMB, CD83, ATF3, ORC6, HAPLN3, ITGA6, TNFSF10, YPEL4, STIP1, NDRG1, TM4SF19, CYTH4, UTRN, XAF1, ZNF563, TMEM71, PCLAF, SNURF, NKG7, GCSAML, SECTM1, CD69, MGST2, PCMTD2, CCL4L1, PRKAR2B, TENT5C, VPS9D1, SLC35F6, P2RY14, LGALS9B, CEMIP2, ZNF479, NIBAN1, GOLIM4, CDR2, KDM7A, IL17F, BCL2L11, LDLR, PTTG1, REL, PINK1, MYC, GPR183, TSHZ3, UBE2L6, TMX2, HLA-DRB1, IL15, PLTP, SUSD1, PIK3IP1, SAMD9, TMEM88, OAS3, VNN2, EGR2, NLRP1, KLF7, TIMP1, SLC2A6, BTN3A3, PTGER2, XCL2, IDO1, ADGRE2, TNFRSF18, PELI2, IER3, PFKP, SLC30A1, CPD, HINT2, MRC1, LGALS9C, REEP4, H3C13, SLC9A9, LRRK2, RIOX2, OAS1, CRIM1, GM2A, PDK3, ASAH2B, CEP41, PLAC8, MAP3K14, ZBP1, C1orf162, TMT1A, BCL2L1, BUB1B, NDC80, PRIMPOL, MREG, ATIC, CX3CR1, RASGRP3, CD38, EMC8, LGALS3, ITGA4, PRDX4, H2AC21, HPRT1, OIP5, PIM2, MTPAP, CCL5, LPL, TP53INP1, CCL3L3, FRAT1, SNX10, DHRS9, HNRNPK, MT1E, S100A6, SMS, ARID5A, RPF2, LMNA, HMGCS1, HAVCR2, ICAM1, DEPDC1B, GBP1, H2AC18, PLXND1, E2F8, GBP3, NFKBID, PIM1, GK, CD80, DUSP1, MID1IP1, BOP1, IGFBP4, CTNNA1, KDM1A, SCX, DLGAP5, NCAPH, ADI1, ZBTB18, ATP8B4, TNFSF12-TNFSF13, GAGE2E, ZNF844, IQGAP2, IL1A, PLIN2, GPNMB, LKAAEAR1, RABGAP1L, ADORA2B, SELPLG, TRIM22, NETO2, TUBB6, TNFSF9, MX2, XAGE1A, TOMM40, VSIG4, SLC50A1, TLR1, GBP2, S1PR1, SLAMF7, IL1RN, GSTP1, AMY1C, MYOF, STARD4, ERAP2, NFIL3, CSF1R, TYMS, NOD2, UBA7, SAMTOR, SLC29A1, SORL1, VSIR, RAB7B, GADD45G, FAR2, SERPINB1, STAT5A, GBP7, OLR1, APOBR, TLCD1, CD200R1, H3C14, FOSB, LDHB, NRROS, TRAF1, SLC38A6, PSTPIP1, ARRDC5, ELP5, MAPK6, NANP, LRRC32, OSBPL3, IGF2BP2, IRF4, PAICS, TXNRD1, DESI1, NFKBIE, APOO, EVI2A, HLA-DQA2, KLHDC1, EREG, CKS2, CXCR4, MTHFD2, ARL4C, XAGE1B, ITGA5, SOD2, RNASE6, CDCA5, PIM3, TLR7, SLC7A11, RIPOR2, PBK, EMB, APOL1, SMIM11, PLK3, ZNF652, BLVRB, CIDEB, FLI1, CCNG2, ISG20, PELI1, HSD17B10, C11orf91, MANF, FLVCR2, EHD4, GEMIN4, CDK4, LRP8, TEPSIN, NMI, IMPA2, SP110, IFIT3, ACOD1, VWA8, RNF144A, FPR1, PLK2, OASL, EMP1, SLC7A1, OAS2, CISH, ANXA1, CCL3, MYB, BCKDHB, ARAP2, H3C2, PEA15, NABP2, MKI67, ARRDC3, LAIR1, RAB5IF, PPARG, TRAPPC3L, AREG, LRRC8C, KAT6A, MPEG1, BCL6, TMA7, CMKLR1
